Paper: PMC9119754
Source: Rummagene, which extracts columns of genes from supplementary tables. Genes are given as human symbols even where the study used another organism, and not in the table's order.

Column: JIR2022-1161931.nxml--Gene_symbol
Caption: purity and NUF2 levels in LUSC and LUAD in the TCGA database (Figure 8(b)). **Table 4**  Correlation analysis between NUF2 and immune cell-related genes and markers in TIMERRCD8+ T cellCD8BT cell (general)CD3ECD2B cellCD79AMonocyteCSF1RTAMCD68M1 macrophageIRF5PTGS2M2 macrophageVSIG4MS4A4ANeutrophilsITGAMCCR7Natural killer cellKIR2DL3KIR2DL4KIR3DL1KIR3DL2KIR3DL3KIR2DS4Dendritic cellHLA-DQB1HLA-DRAHLA-DPA1BDCA-1 (CD1C)BDCA-4 (NRP1)CD11c (ITGAXTh1STAT4STAT1IFN-γ (IFNG)TNF-α (TNF)Th2STAT6STAT5AIL13TfhIL21Th17IL17ATregCCR8STAT5BTGFβ (TGFB1)T cell exhaustionCTLA4LAG3TIM-3 (HAVCR2)GZMB
Genes (12): NUF2, CEP55, BIRC5, CCNB1, AURKA, CHEK1, TOP2A, ZWINT, PRM2, CDK1, MKI67, ANLN

Column: JIR2022-1161931.nxml--Description
Genes (34): CD8B, CTLA4, STAT6, HLA-DPA1, CD2, KIR3DL1, CD3E, CD79A, IL13, LAG3, KIR3DL2, VSIG4, GZMB, STAT5B, ITGAM, KIR2DS4, MS4A4A, CSF1R, IRF5, STAT1, KIR3DL3, STAT4, CCR7, CCR8, HLA-DRA, STIM1, KIR2DL4, CD68, STAT5A, PTGS2, HLA-DQB1, IL17A, IL21, KIR2DL3
